Paper: PMC5511350
Gene lists read by software from the paper's tables and supplementary files (Rummagene). Names were converted to human gene symbols, whatever the organism studied; row order is not kept.

Column: ncomms16058-s6.xlsx-MK_SE-overlapping_gene_hgnc
Caption: Supplementary Data 6
Genes (468): ANGPT1, PIK3CB, RREB1, HECTD4, MGRN1, WBP1L, PHACTR4, KCNK5, LMNA, BRD4, FHL2, RANBP9, MIGA2, FYB1, DOCK10, TNFAIP8, MAPRE2, NCOR2, SLC37A1, PHACTR2, NFATC1, MACROH2A1, TFRC, CTNNBL1, PDCD1LG2, KCNN4, ZBTB49, FOXK1, INPP4A, UBR1, RYBP, GFI1B, SQSTM1, DENND3, SGMS1, ST3GAL2, PITPNC1, COTL1, PGD, UBE2F, HERC1, FBXL18, BCAS1, ABCC4, RGS18, ENSA, PPCDC, PDE3A, LRRC8B, TXN2, GATAD2A, HK1, PLA2G6, CACNA2D3, GRAP2, IQGAP2, LMO2, RGS6, NUDT3, CREB3L2, DGKZ, MED12L, CAVIN2, ZNRF2, OTUD5, ETV6, CD58, ZNF683, SUSD1, GATD3, AGO2, DLC1, MGLL, SLC44A2, DUSP1, NEK6, CDKL4, PTPRJ, PLXNA4, PLCB4, SPTLC2, ST8SIA6, CD47, SSBP3, GRAMD4, KCNQ4, RTN4, INTS1, PACSIN2, NT5C2, CBFA2T3, CDS2, DHTKD1, SERPINE2, PRKCD, SOS1, ELOVL7, SIAH2, LIMS1, RBM38, HBS1L, TTC7B, CRTC3, CXXC5, SVOPL, GAB3, CD82, PGRMC2, APBA2, IQSEC1, CLINT1, FAM110A, ERGIC1, ARHGAP25, LCP2, GDPD1, DAD1, SERP2, PTPN12, GPR132, TBCD, ANK1, KLF13, EVL, GUCY1A1, PARVB, OSBPL3, INPP5A, BLTP3A, ZFAT, RBM28, EIF2B5, RIPK2, SLC12A6, NME7, AK4, CYTH4, BCOR, TOP1, MAML3, SRSF6, SLC44A1, VWF, MAN1A1, CELF1, SIPA1L3, NUP153, CHD9, CCND3, OGDH, ZMYND8, CXCL2, TMEM163, PRKAR1B, CIITA, HPCAL1, NSMCE1, RIN3, CMIP, HGD, STAM, GRIK1, MAP3K8, AK2, ITGB3, DNM1L, CLN8, IGF2BP3, HPSE, MBNL1, PDIK1L, FAR2, MGAT1, FOXN2, STK10, SLCO3A1, NDUFV2, ITGB5, ERP44, SV2C, SYK, FAM117A, TMPRSS13, ZC3H12C, ATG16L2, MEF2D, PRR5L, RAC2, KCNE3, BCL2L1, SH3BP2, INPP4B, ARRDC2, AKAP13, NEK7, CMTM7, CDK6, GYPC, GNB5, MACC1, DAPP1, MAP3K5, LY86, SRC, SLX4IP, DNAJB12, FRY, PITPNM2, ST6GAL1, LYN, ZFP36L1, WASF2, ITPR1, FOXN3, IRAK2, RAP1A, ZNF521, ASAP2, TESPA1, PBX1, TMEM127, CUX1, BMF, MEIS1, RNF220, DUSP10, RHOH, SLC40A1, PIP4K2A, VCL, TAL1, ACOT11, MRRF, CTDSPL, DNMT3A, RUNX1, MTHFD1L, CEACAM21, SYN3, CDC42SE2, TANC1, IL4R, UBASH3B, RHAG, ILRUN, CTR9, STARD9, HSPG2, KIFC3, EMID1, TMEM250, TEC, KIAA0513, STON2, IRF2BPL, NCK2, PLCG2, LPIN2, CNST, MICAL2, TSPAN14, RBM20, HPGDS, PLEKHO2, KIAA0232, TKT, CLCN4, RASA3, RAB8B, ZNF217, SWT1, TNK2, LRRC32, INPP5D, SAG, SUCNR1, STK24, PTPN1, RCOR1, ATP6V1A, ANKRD12, CELF2, ABCC1, MYO9B, TTC27, GNA13, AOAH, NFATC2, TMEM248, ARHGEF7, ARHGAP6, ICA1, FNIP1, USP24, GALNT2, LRRFIP1, CDK17, PTP4A3, DNAJB6, MYH9, HIPK2, ANO6, RAB10, SPINT2, EPS15L1, NOTCH2, ADD3, CORO1C, AFAP1, PRTFDC1, PTGS1, PLXND1, CTBP2, PKHD1L1, ELF4, DIAPH1, PLEKHA2, NOL4L, RUFY1, FCHSD2, OPCML, ACTN4, PLEKHG1, PRUNE2, TEX264, ANKRD11, THADA, ATP2A2, THRA, ECE1, FNBP1, LDLRAD4, SLC24A3, UST, CHSY1, EPB41, SLC9A1, SMIM12, RAI1, BLM, CD84, VANGL1, CHST11, KCNJ1, STAT3, TJP2, MARK3, RERE, GCNT2, ZMIZ1, RGS10, MSN, JMJD1C, ABHD2, XYLT1, F11R, ASH2L, PRKCB, SLC12A7, ANKRD28, TTC7A, NCOA7, RASGRP3, PFKP, INO80C, LRP5, MYCBP2, POC1A, TNS1, DAPK2, GNAI2, LTBP1, ERG, ARHGAP18, WIPF1, GNG12, MSI2, TGFBR2, ARMC8, ST3GAL1, GRB10, CARMIL1, MACF1, CRBN, EIF4G3, MED15, PRKRIP1, HDAC5, CD109, ZFAND6, SKI, PSTPIP2, CTTNBP2, ZC3H4, CTNND2, CLIC4, RAB27B, GFOD1, ELMO1, PRKCQ, QTMAN, FBXW11, PLIN2, CCDC88C, CD9, RFX2, DOCK11, ERC1, SLC25A37, USP10, USP48, HDAC7, ATXN7, EPS15, PLEKHG3, LARP1, INPP5B, WT1, MAD1L1, SLC38A1, RYR3, PPP6R3, SSH2, JARID2, GNAI1, GMPR, UBAC1, SEMA7A, PREX1, NRIP1, ABI1, PIP5K1C, KCNH2, TMEM217, TBXAS1, TPCN1, CCL25, MBOAT1, RFT1, STIM1, ZBTB17, TRANK1, CAPZB, SLC30A5, LDLRAD3, RRBP1, DYRK1A, MCTP2, MOB1B, MBP, TMSB4X, PLXNC1, AKNA, NDST1, CST7, FAM171A1, PCSK6, GNAQ, FYN, KALRN, EMC3, TAOK3, SDE2, PRKAR2B, SLC20A1, STARD8, CASS4, SNAP23

Column: ncomms16058-s8.xlsx-CBC-P_annotation-Gene_Symbol_s
Caption: Supplementary Data 8
Genes (359): TBPL2, CD36, GNA12, PLEC, GFI1B, NPEPPS, DOCK7, BLTP3A, RIN2, NIN, MICB, ABCC4, DIP2B, RTTN, TLN1, RBM38, SH2B3, HIC1, CASS4, ZC3HC1, ESYT2, TMPRSS6, ACVRL1, XRCC2, ST3GAL4, SKI, SPINT2, PLCB1, TYK2, YLPM1, EML6, TAGLN2, RUNX1, MARK4, SAV1, GCC2, PLEKHA6, ACTN1, ETV7, MICA, ASAP1, SH2D6, NPAT, GALNT2, ZDHHC14, IRF1, USP7, ABHD6, AP2B1, A4GALT, IQGAP2, MASTL, APOE, PEAR1, SNX24, STON2, CLDN3, LDLRAP1, PDLIM1, GET1, EPB41L5, EPM2A, ARID5B, PDE5A, CD151, TECPR2, ELOVL7, HBS1L, NAV3, PLEK, TNPO1, NRIP1, SPAG7, PRELID3B, PKD2L1, EWSR1, MSI2, SERPINE2, SIDT1, CD33, ARVCF, ATP5F1B, TRIM5, JMJD1C, GRK5, SRP9, TMEM116, CIMAP1A, BRD1, NFASC, SLC24A3, PVR, MECOM, IP6K3, MTPN, WBP2NL, BTBD2, ITGA2B, IFITM2, EDNRA, MICALL1, ZFPM2, KCNS1, CYP26A1, IGF2BP2, SLFN14, OR11L1, NELFCD, SLC22A23, VSTM4, CARMIL1, TRIM58, MAU2, HDAC9, DUSP14, HSD17B6, NAA25, ATXN2, SLC35B4, HGFAC, ZMYND8, BLTP1, ERI1, ZNF324B, SSBP3, PDIA5, PLCG2, VAV1, TNFSF13B, CD226, BZW2, PIEZO1, VWF, ZMIZ1, DACH1, CTU2, APOH, TRABD, AFF3, NINJ2, ENDOD1, LHFPL2, PDGFC, SETD2, PADI6, CHRD, PXT1, MYLK2, RNPEPL1, TNFRSF13B, TESK2, TPM4, C11orf65, CAMTA1, SEC14L5, CDIPT, DNAJC4, THPO, SWAP70, ARHGAP25, ZFP36L2, ITPK1, ARK2N, RCL1, TENT5C, DENND2D, CBL, MXD1, ZFPM1, RNF145, LTBR, MYO9B, ISG20L2, SYK, KIF1B, HEMGN, CPS1, SERPINA1, EFHC1, TRANK1, DDO, PAQR8, ERG, KDM7A, TMEM131L, TSPAN9, PRIM1, GCSAML, BANK1, TPM3, RALB, EGF, CNN2, MEF2D, INPP5K, ARPC2, H2AZ2, SVEP1, ZMAT3, SMG6, COCH, NECTIN2, DCAF5, CRKL, RCOR1, KALRN, ELMO1, CUX1, CD9, CUBN, PHETA1, CFAP251, CAPZA2, ACSL5, RHCE, TRIM40, DNM3, WASL, CABLES1, IRAG1, KDELR2, HLA-B, ST7L, ZBTB16, FAM107B, CATSPERB, MAST4, NUDC, BRAP, TANGO2, DIAPH1, EHD3, ITGB3, GP6, RBPMS, STYXL1, PNPLA3, CAPZB, CKAP2L, TERT, NFATC1, ENO1, C4BPA, INHBE, TBC1D5, FGD4, CYP1A1, MAP3K11, GP1BA, CLIC1, SIPA1, PLCE1, FCER1G, KCNE4, TBC1D14, CUL4A, PLOD1, EXOC3L2, EXOC3L4, GSE1, C19orf33, SAMD4A, APOBR, DOCK8, RAD51B, INPP4B, PDLIM5, PRPF3, RAB11FIP3, GRTP1, TXK, BRF1, BAK1, SH2D2A, TPM1, ZNF280D, NUP210L, ZCWPW1, RASSF3, TIMD4, SERINC1, SCGB1C1, ETS1, LNX2, SNX9, RASL10A, PACSIN2, TET2, TLK1, JADE2, TMCC2, LRCH1, USP30, TBC1D22B, RNF150, PSMB9, STIM1, PICALM, GP5, PDS5B, SAMD14, DNTTIP1, SIRPA, HLA-A, ADIPOR1, CD300LF, NCK2, DNAH2, ABCC5, CTSZ, TMEM120B, TCF12, PITPNM2, PAK2, ST3GAL5, AKAP10, EPC1, SYF2, BCL2, HDAC7, CAVIN2, BAZ2A, TAOK1, PTPRH, BIN2, ZPR1, PKN3, SLC25A11, IGF1R, WDR49, MOV10L1, ARHGEF3, SSH1, MLXIPL, TUBB1, JAK2, DAPK2, DRC12, VWA7, STMP1, RASIP1, APOC3, MAP1A, GSTA1, FOXO3, AP1M2, APOC1, SLC12A7, NRF1, TESC, DOCK10, FXYD5, TBC1D4, SLC39A8, ATP13A1, MN1, PRDM16, ZNF831, FHIP1A

Column: ncomms16058-s8.xlsx-CBC-P_annotation-Ensembl_Gene_ID_s
Caption: Supplementary Data 8
Genes (355): HGFAC, EDNRA, PDLIM1, SRP9, NINJ2, MECOM, NRIP1, ISG20L2, DRC12, GNA12, ABHD6, NPEPPS, NIN, SLC25A11, NUDC, TRIM58, KCNS1, IRF1, CD9, IGF1R, SIDT1, ESYT2, CUX1, XRCC2, THPO, FAM107B, DOCK7, DNM3, MASTL, DIP2B, SPAG7, RALB, EXOC3L4, YLPM1, GP6, KDM7A, RCOR1, APOC1, EPB41L5, SSH1, AP1M2, ENO1, PHETA1, IRAG1, SH2D2A, RASIP1, TMEM131L, USP7, EGF, EWSR1, CNN2, TECPR2, LTBR, INHBE, CUBN, APOC3, PDGFC, ZMIZ1, TENT5C, SERINC1, BRF1, SWAP70, WASL, ARK2N, RUNX1, A4GALT, MYLK2, PRPF3, BTBD2, SLC24A3, TRANK1, VWF, HBS1L, PTPRH, DOCK10, ITPK1, MAU2, PRIM1, ETS1, ATXN2, CAVIN2, TERT, CD226, HEMGN, C19orf33, HLA-A, SAMD14, TMEM120B, BANK1, ACVRL1, TLN1, TNPO1, TYK2, CAPZA2, ARHGEF3, KDELR2, BRAP, OR11L1, MAP1A, CRKL, STMP1, PVR, GP1BA, BLTP3A, SPINT2, TBPL2, PRELID3B, INPP5K, ZMYND8, AFF3, CYP26A1, SKI, CABLES1, IQGAP2, PLOD1, GFI1B, PLCB1, TMPRSS6, PDS5B, SLC22A23, GET1, CDIPT, ARVCF, TUBB1, ENDOD1, DENND2D, KCNE4, STYXL1, SH2B3, PLEC, PNPLA3, PITPNM2, TRIM40, TIMD4, PDIA5, EFHC1, APOH, MAP3K11, FHIP1A, BIN2, ATP5F1B, NECTIN2, JAK2, TRIM5, HSD17B6, GCC2, RHCE, COCH, TPM1, TBC1D14, ZPR1, H2AZ2, IGF2BP2, TMCC2, SLC35B4, DDO, AP2B1, SIPA1, CHRD, PKD2L1, RBPMS, ZFPM1, SYF2, ELOVL7, ADGRE5, CD36, INPP4B, SIRPA, ITGA2B, NRF1, APOBR, RIN2, STON2, SNX9, MICALL1, GSTA1, LNX2, HDAC7, LHFPL2, TLK1, MXD1, SAV1, DIAPH1, RNF150, SVEP1, GRK5, NAA25, TSPAN9, C11orf65, FGD4, NELFCD, TNFSF13B, PACSIN2, PDLIM5, EHD3, WBP2NL, ZMAT3, NPAT, PLCE1, ELMO1, ZBTB16, RBM38, NUP210L, PEAR1, TPM4, MAST4, CLIC1, MICB, PLCG2, LRCH1, DCAF5, SETD2, ACTN1, MICA, SLC12A7, TAOK1, ST3GAL5, DNAJC4, BCL2, USP30, GSE1, IP6K3, JADE2, GP5, STIM1, RASSF3, PXT1, TPM3, ERI1, ST3GAL4, CAMTA1, NFATC1, BRD1, CASS4, PRDM16, MLXIPL, VWA7, SH2D6, MARK4, RNPEPL1, CD300LF, CPS1, MOV10L1, ZDHHC14, SLC39A8, PAQR8, HIC1, SYK, ABCC5, ZNF280D, RTTN, GALNT2, RCL1, PLEKHA6, APOE, CIMAP1A, CUL4A, CTSZ, FXYD5, JMJD1C, NCK2, PKN3, SAMD4A, RASL10A, TESC, IFITM2, ZFP36L2, SNX24, RAB11FIP3, TMEM116, MSI2, TBC1D22B, ST7L, DNAH2, RNF145, CAPZB, ARID5B, VSTM4, NFASC, EPC1, BLTP1, NAV3, TCF12, ACSL5, CYP1A1, BAZ2A, DAPK2, CARMIL1, ASAP1, PIEZO1, PLEK, ZNF324B, CLDN3, TBC1D4, MN1, KIF1B, TAGLN2, SERPINA1, ADIPOR1, SMG6, GRTP1, CD151, ERG, PAK2, HDAC9, CATSPERB, EPM2A, SCGB1C1, TANGO2, HLA-B, ZFPM2, FOXO3, ARPC2, MTPN, ZC3HC1, ATP13A1, ARHGAP25, PICALM, C4BPA, CKAP2L, ZCWPW1, ETV7, TNFRSF13B, MYO9B, VAV1, LDLRAP1, CFAP251, BZW2, AKAP10, MEF2D, CTU2, DOCK8, BAK1, ZNF831, TRABD, TBC1D5, WDR49, PSMB9, TESK2, CD33, RAD51B, GCSAML, ABCC4, TXK, SSBP3, SEC14L5, SERPINE2, KALRN, DNTTIP1, PDE5A, TET2, SLFN14, EML6, FCER1G, CBL

Column: ncomms16058-s8.xlsx-CBC-P_annotation-overlapping_gene_hgnc
Caption: Supplementary Data 8
Genes (328): FXYD5, H2AZ2, ZC3HC1, GP1BB, ZMIZ1, EWSR1, TLN1, MYLK2, PACSIN2, MICALL1, DIP2B, ETV7, GRK5, TUBB1, ZMYND8, OR2W3, TXK, VWF, ARHGAP25, SLFN14, ARID5B, PLCB1, BRAP, SPAG7, AP2B1, ELOVL7, SVEP1, ZNF280D, SAMD14, TAOK1, RCL1, NHP2, RWDD3, MEF2C, WBP2NL, MSI2, NINJ2, C4BPA, TRIM40, CARMIL1, PICALM, LRCH1, ABCC5, ST7L, MOV10L1, CAPZA2, SAV1, TMCC2, SIRPD, SLC24A3, RASIP1, NPEPPS, TMEM116, FAM53B, DGKD, PADI6, BIN2, ARHGEF3, SLC45A4, FHIP1A, SEC14L5, TPM1, SWAP70, DCAF5, JAK2, EPHX3, SERPINE2, GRTP1, IRF1, C11orf65, DACH1, ARK2N, KCNS1, RNF150, HEMGN, CFAP251, PNPLA3, SERINC1, ZNF831, C19orf33, IQGAP2, ESYT2, EPM2A, ATAD5, SLC12A7, TRIM5, PDIA5, XRCC2, CAPZB, DENND2B, RBM38, GP5, DOCK10, ITPK1, PEAR1, ASAP1, PITPNM2, SSBP3, GFI1B, BRF1, AKAP10, SAMD4A, PROSER2, ARPC2, GSE1, HSD17B6, HDAC7, STRN, FGD4, IRAG1, ZNF324B, STIM1, TESC, BANK1, BCL2L1, GCSAML, CUBN, NCK2, CLIC1, SMG6, PVR, PRDM16, TRIM58, TBC1D5, KDM7A, CD226, ZDHHC14, ZCCHC24, BLTP1, CBL, ATXN2, PKN3, DAPK2, ING5, ZFPM2, TSPAN9, DIAPH1, RCOR1, RHCE, SNX24, TERT, LDLRAP1, GSTA1, LNX2, GNA12, VWA7, ZMAT3, KIF1B, PDS5B, BCL2, SIRPA, FAR2, ACSL5, USP30, GAS2L1, TLK1, DNAH2, RIN2, BAK1, RAD51B, TANGO2, SKI, MXD1, FOXO3, CUL4A, TRANK1, ZPR1, PXT1, PRPF3, TRABD, RASSF3, VSTM4, NRF1, TBC1D22B, TET2, USP7, ADIPOR1, PRELID3B, PIEZO1, NFATC1, APOH, SH2D6, EXOC3L4, ETS1, BLTP3A, SETD2, AFF3, ITGA2B, NAA25, RFX2, ZFPM1, TAF7, COPZ1, GET1, NPAT, DNM3, PKD2L1, BZW2, MLXIPL, JMJD1C, SH2D2A, ST3GAL4, CD9, RBPMS, KCNE4, GP1BA, CDKN2A, EPB41L5, MAU2, DDO, INPP4B, HBS1L, SLC22A4, ACTN1, RALB, CBFA2T3, TIMD4, ZFP36L2, MTPN, FAAP20, TPM4, NIN, BRD1, IGF2BP2, SH2B3, SERPINA1, SLC22A23, EDNRA, CTSZ, JADE2, PDE5A, IGF1R, VAV1, PDLIM5, NECAP1, GCC2, PHETA1, GALNT2, EFHC1, TESK2, MAST4, TYK2, SYK, SEC14L2, AP1M2, BAZ2A, TNFRSF13B, HDAC9, DOCK7, TNPO1, PDLIM1, ELMO1, CRKL, CUX1, ZCWPW1, TPM3, BTBD2, EIF4A3, RNF145, MECOM, CLDN3, KALRN, DOCK8, RAB11FIP3, CPS1, NRIP1, NFE2, TMEM131L, NECTIN2, MEF2D, TCF12, DENND2D, STON2, CAMTA1, PAQR8, NFASC, HGFAC, A4GALT, FAM107B, DLGAP5, RUNX1, CD33, APOE, TBPL2, ZBTB16, TAGLN2, PLEK, PLOD1, CASS4, RTTN, SYT5, BRD3, ALDH2, CNN2, STYXL1, SLC35B4, CAVIN2, TECPR2, CYP1A1, MARK4, MYO9B, TBC1D14, SPINT2, PPP4R1, NUP210L, LHFPL2, CABLES1, CD36, ENDOD1, PLCG2, SLC43A3, IP6K3, PLCE1, ARVCF, SLC39A8, MN1, GP6, ERI1, ABCC4, EGF, EPC1, TENT5C, LTBR, P2RY2, PLEC, PGD, PLEKHA6, TUBA1C

Column: ncomms16058-s8.xlsx-CBC-P_annotation-overlapping_gene_ensembl_gene_id
Caption: Supplementary Data 8
Genes (279): VAV1, BRAP, IRAG1, BLTP1, RALB, ARVCF, ABCC5, PLCG2, ARK2N, ZFPM1, PITPNM2, SLC22A23, SLC39A8, TIMD4, CASS4, ABCC4, MOV10L1, HBS1L, TSPAN9, PDLIM5, EPB41L5, GAS2L1, ADIPOR1, VWF, KIF1B, GFI1B, IGF2BP2, NPAT, GSE1, FGD4, PACSIN2, SEC14L5, GRK5, HDAC7, ZNF324B, ACSL5, MARK4, ZBTB16, NPEPPS, RTTN, PICALM, TENT5C, TMEM116, DOCK7, DOCK10, ARPC2, TBC1D22B, PDS5B, ZFPM2, AFF3, ENDOD1, EIF4A3, RASSF3, EPHX3, CNN2, PRDM16, CYP1A1, SWAP70, GP1BB, SLC12A7, TECPR2, IRF1, LTBR, CFAP251, GRTP1, TMEM131L, A4GALT, EPC1, ZMAT3, CLIC1, SH2B3, NINJ2, SPAG7, NECAP1, TESC, SLC24A3, SERPINA1, DENND2D, KDM7A, PRPF3, RASIP1, NRF1, ESYT2, SAV1, SVEP1, ZMIZ1, TBPL2, JAK2, USP7, CBL, SLFN14, TAOK1, FOXO3, SPINT2, SSBP3, NFASC, TCF12, PEAR1, GP1BA, MTPN, NIN, CAPZA2, DAPK2, BRD1, ZDHHC14, DOCK8, GCC2, HDAC9, TRIM40, TAGLN2, TYK2, PNPLA3, PLCE1, SERINC1, P2RY2, GALNT2, PVR, HSD17B6, USP30, ITGA2B, SH2D2A, IQGAP2, DDO, CPS1, CUBN, STON2, NUP210L, PLEK, MAU2, JADE2, JMJD1C, PDLIM1, NFATC1, TNPO1, PLCB1, TNFRSF13B, RBPMS, TET2, TESK2, C11orf65, XRCC2, ZNF280D, ATXN2, SMLR1, DIAPH1, PAQR8, BANK1, TBC1D14, LNX2, CRKL, CARMIL1, EFHC1, CUL4A, PDIA5, LRCH1, AKAP10, ZPR1, ARHGAP25, HEMGN, BCL2, TRIM5, TPM3, NECTIN2, LDLRAP1, BAK1, EWSR1, CAMTA1, YLPM1, IGF1R, CD9, HGFAC, INPP4B, NRIP1, SLC35B4, RAD51B, CLDN3, AP2B1, BIN2, KCNE4, ETV7, C19orf33, TBC1D5, CD33, STYXL1, ACTN1, EGF, SAMD14, FHIP1A, RUNX1, RCL1, APOE, CABLES1, BAZ2A, SETD2, PKN3, CAVIN2, ITPK1, GET1, NAA25, OR2W3, EPM2A, TMCC2, APOH, ZNF831, RNF145, BRF1, LHFPL2, TRIM58, TRANK1, GCSAML, MECOM, ARHGEF3, SNX24, CAPZB, DCAF5, DNAH2, ST3GAL4, ERI1, SERPINE2, EDNRA, SYT5, RBM38, GP5, MICALL1, SH2D6, SKI, ASAP1, MXD1, TXK, DIP2B, ETS1, STIM1, PKD2L1, KALRN, SMG6, CD226, SYK, MYLK2, ZFP36L2, VSTM4, GSTA1, BZW2, RIN2, C4BPA, IP6K3, DNM3, CD36, ST7L, KCNS1, RNF150, BTBD2, TUBB1, TLN1, TRABD, FXYD5, VWA7, PLOD1, PLEKHA6, RCOR1, MN1, WBP2NL, PRELID3B, PLEC, FAM107B, ELOVL7, TPM4, BLTP3A, ADGRE5, ARID5B, MSI2, CUX1, PXT1, ELMO1, MLXIPL, TLK1, TANGO2, CTSZ, TERT, AP1M2

Column: ncomms16058-s8.xlsx-CBC-P_annotation-promoter_gene_id
Caption: Supplementary Data 8
Genes (29): IFITM2, TUBB1, TRABD, CLIC1, LTBR, GRTP1, CLDN3, TAGLN2, BAK1, GP1BB, DNM3, GCSAML, ERG, RASL10A, MICB, PKN3, HIC1, NPEPPS, STMP1, JADE2, EPC1, GCC2, FCER1G, HDAC7, CHRD, GP5, SSH1, CASS4, ARHGEF3

Column: ncomms16058-s5.xlsx-DE_genes-ensembl_gene_id
Caption: Supplementary Data 5
Genes (1309): NARF, HOOK2, CPXM1, ZNF334, DAPP1, CPED1, MMP25, EPAS1, MOB3B, NECTIN2, DNAJA4, ATP1B1, ART4, CFD, SERPINB2, PMM1, SLC2A3, DGKI, TRIP10, SLC24A3, USP44, CNKSR3, SLC16A1, ARHGAP32, MAP3K5, GCLC, UBASH3B, TEP1, PLXNA4, ST18, FRMD4A, IFI27L2, CYSTM1, ABHD5, PPM1F, DENND6B, AMMECR1, MEF2C, SLC30A5, STON1, GNAI1, PRKD2, RASGRP2, TIMM8A, TBXA2R, DYNLT5, CATSPER1, CAPRIN2, PDE3A, PCED1B, ARF3, GRIK4, NES, SPHK1, TNF, FRMD3, TSPAN5, LY6G6F-LY6G6D, ADCK1, MPP7, SORL1, SPTBN1, TMCO6, TRIM8, DPPA4, RESF1, CYP4F12, NLRC3, LY96, JAM3, MKNK2, ADD2, FKBP10, ATP2B1, XPO7, ICOSLG, ABCB10, LY86, HACD4, SPTB, NCK2, CCDC9B, PTPRE, EGF, PKP2, PGM1, PLK2, CRYBG1, DENND10, BLVRB, PIGQ, RNASE6, TMSB15A, HIPK2, VCL, ZNF165, A4GALT, PPME1, FHOD1, OSM, MXI1, HLA-DQA1, CTSW, DOCK9, DDAH2, TNFRSF11A, DIPK1B, CASKIN2, DPY19L4, KIAA0040, SLC6A9, HLTF, GP9, FTH1, CD48, CD69, SLC2A1, TMEM71, MYADM, LYZ, ARHGAP26, JAZF1, WDR44, P3H4, S100A11, GP5, SESN3, SLC25A48, GPT, TBC1D2, PAQR9, PRKCB, ARG1, SACK1A, EGFL6, PYCR3, PRTFDC1, AQP3, DOCK5, SGSH, MAN1A1, IBA57, SCARF1, IRF4, CLCN2, TBXAS1, GFI1, TGFBI, ITGB1BP2, WRNIP1, SALL2, GPRASP1, NLK, ASAP2, APLP1, CSF3R, CXCL5, RAVER2, KDM7A, HNMT, EEIG1, CCND1, KCNE3, ASGR2, LST1, NEK6, SERPINB8, KREMEN1, AKR1C1, VNN1, FAM184A, MYCBPAP, SHROOM4, MPO, IRX3, F2RL3, KLC2, TSKU, RAB8A, SEMA7A, RSPH1, BRSK1, MATCAP2, HMOX1, APOL1, SLC8A1, TREML1, TGFB1I1, JAML, ELF3, PLOD3, CSF1R, TRIM6, HGD, RFFL, GDPD5, SCN1B, NAP1L3, APOC1, RMDN3, SLC20A2, TRPM2, TLR1, GPX7, MEIOB, PKIB, PLEK2, IRF6, CLEC1B, TCEAL3, PDLIM1, RTN1, ARHGEF37, ERFE, SEMA4D, WASF3, LY6G6D, RSAD2, GNG2, RHCE, FZD3, SLA2, GARRE1, JPH4, SOX6, ABCB4, PLXDC2, LCN2, CST7, NBEAL2, BPGM, INKA1, P2RY6, CRYBA4, FECH, TTC13, EPHB6, TTC7A, RYR2, DGKH, NDST1, YES1, SV2A, GGT5, BCL6B, FAM89A, LY6G6F, TTC7B, C11orf96, MED25, CAP1, MIMS2, PPARD, STK32C, ARG2, RGS20, CNOT12, RAP1B, MELK, N4BP2L1, RBPMS2, ARHGAP6, TCEAL1, CD40LG, ARRDC2, CMTM6, MS4A3, AVPR1A, ZDHHC14, LXN, HSD3B7, CLIC1, ALDOC, ACHE, SEPTIN5, GPR65, CLDN15, VASP, EVI2A, SLC2A4, MBNL2, KLF15, ARHGDIB, GUCY1B1, CMIP, GNAZ, HLA-DOA, AK7, EREG, RUNDC3A, BCL6, TFR2, KIF5A, IL1RN, STUM, CLU, PIMREG, SPTA1, MPIG6B, LGR4, BSG, TEX264, RPS6KL1, CMPK2, SPNS3, ERI1, VPS13D, TWF2, TLCD4, NDFIP2, FST, NCF4, RETN, ENTPD1, RAB33A, ATP2A2, TM6SF1, NKG7, UNC13D, PPP1R18, SLC8A3, PRR5L, TMEM120B, BST2, CPVL, GABBR1, NETO2, THEM4, IFT122, TNNC2, TNIK, ADAM8, ZDBF2, RILPL2, FMO5, ELL2, PTPN12, ANKRD26, JAK3, HEY1, SH3BGRL3, MED12L, PTP4A3, RORA, B9D1, USP6NL, ATG4A, ATP8A1, ZSCAN30, ARHGAP1, CCR2, ADM, LITAF, SNRPN, RXRA, SPINK4, CSRP1, NFIA, CTDSPL, PLAU, PLPP3, LGALSL, MGAT4A, S100A8, FPR1, EPHX2, CLIP2, NRGN, ASS1, SERINC5, PRDM1, VAV1, COL6A3, PLCL2, NFIX, SYNE1, XYLT2, TRAF5, B4GAT1, RNF187, BTK, PAOX, CD101, PIK3R2, SLC4A1, DYNC2I2, TXK, CPNE5, PDLIM7, NQO1, PLD1, TMSB4X, NLRX1, DBN1, FGR, HYLS1, ARHGEF3, KIF2A, FRYL, PLEKHO1, COL24A1, ILKAP, RRN3, NLRC5, CD226, RALB, C3orf52, SLC36A1, TTYH2, ROCK2, AEN, CD84, CAST, HBQ1, SLC22A4, MINPP1, KCNQ4, C16orf54, SAMHD1, NRIP1, LGALS3, EMP1, PHLDB1, ALDH1L2, LONRF1, PTGS1, CD274, AGRN, BAMBI, TCEANC, SOWAHC, SEC14L4, SLC60A2, PAK1, DDHD1, RFTN1, ARHGAP18, NOD2, ZYX, CD80, PKM, FBN1, GCHFR, FCGR1A, ACSL6, TOP1MT, CCR4, C1orf116, PARD3, SLC37A1, OR14L1, P2RY8, AFAP1, VWCE, CTSL, MYO15B, TANC1, HDC, SORBS1, PRTN3, TRPC6, TC2N, TNFRSF19, TCEAL9, GALNT3, DCP1B, THBS1, TMEM131L, WIPF1, PITPNM2, BDNF, FCHO2, EFNB1, H1-6, ABCG2, ATP13A4, PLEKHG3, GFUS, IRF1, TMED8, GALNT14, DGKG, MPEG1, TFDP1, IMPA2, ZEB1, TNXB, DPP4, AZU1, CDK15, MDFIC, FBXO6, TMEM63A, EFCAB13, CAVIN1, MYLK, NID2, CYRIA, MARCHF1, RASA3, SHISA7, ROBO3, ATG14, SLC37A2, CEACAM4, VLDLR, ANKLE1, CSTA, SLC35B4, LIPH, RHOF, MAP3K14, IL40, CDRT4, INAFM2, CPEB4, LSP1, TMEM40, ERMAP, HCST, TSPAN17, GRHL1, PRKCA, TRIM10, MOSPD1, DHRS13, KAZALD1, PANX1, CMTM5, RCOR2, NYNRIN, ALAD, SHANK3, PCSK6, UACA, KCNK6, MLLT11, ALOX5, MAML3, LEFTY1, S100A9, ARMC9, PPIF, RAPGEF4, AQP1, PRRG1, PLD4, TUBAL3, ECE1, VASH1, CLEC10A, NPM2, TACC1, CNRIP1, FARP1, RAB3C, ABCC3, SEMA4C, SRC, PDIK1L, UBA7, CTH, CLEC7A, GALNT6, LMTK3, MINDY4, LCAT, ANXA3, TMEM87B, PF4V1, MARK3, PF4, EMP2, RTN2, ADORA2A, FAM178B, GALNT5, MAP2, TPM2, CCDC34, HRC, SEPTIN4, VWF, ADAM10, PTH2R, C16orf95, PPFIBP1, TGM2, ESR2, CACNB3, TEX9, RAB3IL1, FZD5, TCN1, CXADR, ARHGEF9, KAZN, YPEL4, CLEC4A, SLC6A4, CYYR1, PDLIM5, NFATC4, GSTM5, INPP4B, NR5A2, EXOC3L4, TMEM163, AFF2, TMEM91, VAV3, UBAC1, MFHAS1, FAR2, TUBB6, RAB27B, H2BC26, LYSMD2, SLC31A2, ARL4D, THUMPD2, GRAP, UROS, TEK, SIAE, CA13, CFAP45, RASAL3, HBB, ITGB5, PLA2G6, ECT2, CPNE2, ITGB3, SEPTIN10, MAP2K3, IFI30, KLHL6, MMP11, ACTN1, IGSF6, IFI27, HLA-DPA1, MS4A6A, SERPINE2, EMILIN1, FAM117A, PCP2, F2RL2, MMP2, PLEKHO2, PRDX2, TLR4, HDAC11, ARHGAP45, GAS2L3, WFDC1, DNMT3B, ATP1B2, CD70, TCEA2, GASK1B, SKAP2, LIMK1, ADAM28, CCR1, PIK3CB, SYT11, GP1BA, SLC44A1, GPSM3, TMC5, SAMD4A, SPON2, SAMD14, EFHC2, EVI2B, MACF1, ANKRD33, TOM1L1, RAB32, TRIB3, DIAPH1, ENTREP1, CNR2, EFNB2, DDI2, TUBG1, AMIGO2, STOM, SARM1, IFIT1B, BNIP3, SNX22, DTNA, CAVIN2, CRHBP, PTGES3L, PKLR, DAAM1, CASS4, DAPK2, HBM, ATP13A2, VCAN, CDH1, TMEM243, CCNJL, FGF11, BEX3, LTBP1, ALAS2, MMP17, HVCN1, TSPAN9, PTPRO, FMNL2, ASCC2, GLOD5, FBXO42, SFMBT2, ELAPOR2, VAT1, C1QA, NUDT7, RGS6, CEBPG, IER3, CALD1, EMILIN2, KANK2, MINDY2, CD300A, GUCY1A1, MCTP1, ELMO3, TMEM98, LRRC32, RAD23A, SLC18B1, ESPN, ATP2B4, CLIP4, LOXL3, LDAF1, GYPB, ALDH3B1, ARAP2, HLA-DRA, TMEM44, ACSBG1, CDC42EP3, DCBLD1, STX11, RAP1GAP, GCNT4, ZBTB16, KLHDC1, CDC14B, RASAL2, ADA2, CXCL1, HPGD, BTG2, PLIN2, GNG11, VANGL2, CD180, GULP1, ACKR1, GYPA, WDR81, MYCN, ANKRD18A, IRAG1, SPTBN2, HLA-DMB, FAT4, ADGRL3, TBC1D22B, PRKG2, MYCT1, TEC, PITPNC1, ZC2HC1A, ZNF792, CHRNE, TNS3, ANXA1, STAT3, MYLK4, PRG2, ANKH, SPX, APOL2, TNFRSF10B, RPL39L, SEC24D, ANXA2, MEFV, CRYBB1, LRP1, STX1A, KCTD10, CD53, ANXA6, HPSE, LURAP1L, PXN, KIAA0513, ACP3, PARD3B, GRAMD1A, SGK1, ZNF660, SLCO3A1, DOCK4, S100B, LEPR, HEXIM2, FZD2, ABCB1, CD96, KCTD12, GEM, ACCS, CAMK1, TENT5C, CYTH3, KLF8, SORBS3, HBZ, MPZL3, SLC30A1, P2RX1, KCNIP2, ETV6, APBA2, STRADB, LRIG1, ACOT1, DLG4, MINDY1, IL17RE, SNX21, OR2G3, OSBP2, SPEF2, ANKRD45, CDC42BPB, TCTN2, SMO, GLIPR1, DLK1, SERPINB6, PLCB2, VEGFC, EML5, ITLN1, ALPL, REXO2, MRC2, NCF2, ESAM, SEMA3C, MCF2L, HPD, RNASE1, GFOD1, LGALS12, PAPSS2, WDR1, ILK, EGLN3, CCR6, TNFSF10, BCL11A, STXBP5, AGO1, EPB42, FCER1A, IL1R1, TRIB2, LRRC25, RLN2, SLAMF6, IRF8, LOC441239, MALT1, HES6, SPMAP2L, PPP1R3D, DYRK1B, LOX, CEACAM21, ITGA2B, CD109, RNF122, MYO6, E2F2, TMOD2, PCBP4, SUSD1, PNCK, PLXNA2, CRB1, PRRT2, CLEC5A, GIT1, COBLL1, FCGR2A, CD86, GYPC, IFT43, TCP11L2, CYB5A, PSTPIP2, PTGIR, HMBS, FHDC1, SERPINA1, TTC39B, ABCC5, AQP10, TSPAN15, NID1, HEBP1, FGL2, PPM1N, MGST3, ALS2CL, DGKD, PAM, TMOD1, RBM47, RECK, ATP8B2, PRKG1, DDIT4, CBX7, SLC10A7, KIF26A, RADIL, LILRA2, LYSMD4, BIN2, ATP13A3, ODAD4, IL21R, CYP4F3, TNFRSF1B, CAT, CDKN2D, NUDT4, APOBEC3A, SLC30A10, TCEAL4, RRAD, MARCHF3, CTR9, RAB11FIP1, SLC9A9, CXCR4, GNB5, PKHD1L1, EHBP1L1, CA1, PTPRH, CCNE1, SERINC2, TCF3, CLEC12A, RANBP10, ACP6, SLC16A3, MAST4, SYNGR1, SLC22A5, TRIM40, MGLL, LRP12, MPL, MLH3, MEIS1, PIM1, FLI1, TRAK2, ARVCF, CDH26, SEC14L5, PLXNB3, TUBA8, ELOVL7, DNM1L, C5AR2, TSPO2, KCNH2, MYH9, TPM4, HIC2, HBEGF, NCS1, SLC12A4, DTX3, HBA1, RPL22L1, NDST3, OLFML2B, ARHGAP25, ANK1, DEF6, STX2, DACT1, PAWR, USP18, RUFY1, GLRX5, LCP2, KLF1, TESPA1, GJA4, GRK5, ETS1, PBX1, ACTB, CXCL3, CTTNBP2, CCR7, TIFAB, EPB41L4A, TMC8, FERMT3, GPLD1, DOK4, PPP1R3E, TUFT1, CD44, SLC43A1, PPP2R5B, PTK7, DNM3, APLNR, NAAA, CAPN11, ADRA2A, BTRC, NFKBIZ, PPBP, SRGAP1, PDE8B, LIPA, EIF2AK1, FGD2, VGLL4, MNDA, SUSD3, GAS6, IL6R, NCEH1, RAPGEF1, CPEB1, LIMS1, FPR3, MYEOV, PEAR1, JMY, SELP, PLEK, MYOM1, ZFAND4, EHD3, IL15RA, KLHDC8A, RAB30, WSCD2, ISG20, HBG2, ZFPM2, F13A1, LOXHD1, NRP1, FLACC1, SERPINF1, SYTL2, GAS7, PTPN6, LIF, SIDT1, NEXN, KIF3C, CEP164, DENND2C, AGPAT2, OPTN, BLNK, SLC25A21, B3GNT5, KLHL21, EPN2, MEST, OGFRL1, TMEM108, IQSEC1, PPOX, ITPR1, TDRP, RUNX1T1, DENND3, LPIN2, LMLN, ABCB9, FYB1, ANO6, GPR68, WNT11, CAMKK1, GSAP, CHPT1, GMFG, SLC25A39, DPF3, FCER2, NUDT4B, ARRB1, EOGT, ANGPT1, CTSH, ATP8B4, SPATA25, STIM1, FKBP1B, RASD1, PEX2, SELENBP1, HBG1, APOE, SH3TC1, LRP11, CSF2RA, PHF7, FLNA, BANK1, SIRPB1, KALRN, AHSP, CLDN16, PGF, ANPEP, PSMD9, GSN, DYRK3, ZNF772, TMEM164, ITGB2, QSOX2, AKR1C3, HTR2A, CEBPD, PLCH1, TIE1, DOK6, RTL8B, FCGR2B, DOK3, SERPINB9, CEBPB, TNNI3, RGS9BP, PROS1, PLVAP, PRICKLE1, ZC3H12C, CD40, C19orf38, MARVELD1, CXCL2, PTPDC1, OR2G2, ATP2A3, EML6, SLC16A9, ACTG1, GP6, ITPKB, FADS2, MAPK11, RAB11FIP5, SLC9A7, ITGA6, SLC9A1, ST8SIA1, PDE2A, LAT2, CAPG, ID1, TLR2, ST6GALNAC1, FNBP1L, OPN3, PRKACB, HPCAL1, TTC27, ARL4A, CDHR1, SEPTIN6, GRIK5, ULK1, IRF2BP2, PLCB4, SULT1A4, BTBD19, LRRC8B, PAQR7, ZFP36L2, PTCRA, ADCY6, PPIC, SLC43A2, TASL, TFRC, GABPB2, SLC29A1, SLC25A37, PHOSPHO1, KIFC3, SLC4A8, SPARC, LPCAT1, MS4A2, RGS18, CNST, TMCC2, AHNAK, PNMT, FGD6, RAP1GAP2, LRRN2, KRT19, MMRN1, NBPF20, CDK11A, PSTPIP1, C1QC, RIPOR2, SLC35F6, SIRPB2, SLC14A1, LIPC, AIFM2, CLHC1, RFESD, IRAG2, PRKCQ, SLC35D3, ATF5, TVP23C-CDRT4, PDE5A, RAB38, GIPC3, PRICKLE2, STEAP4, PDK1, SFR1, CA8, XIRP2, ME1, CDIP1, PDGFB, DDX60, DOCK1, ADISSP, PDGFC, SPMIP11, HAGH, LAT, LMTK1, COTL1, OLIG1, DES, CLIC2, NFIB, IFT22, GSTM4, ARL4C, PAGE2B, SH3BP5, TTLL3, HBA2, RGL1, GP1BB, TGFB1, GDF15, BRD8, EIF4G3, TRPM4, RNF123, ZNF33A, CASP1, RAB31, P2RY1, F2R, OAT, TUBB2A, ACAT1, CTSB, PNPLA3, KRT13, NOL4L, BTG1
